Paper: PMC6086314
Source: Rummagene, which extracts columns of genes from supplementary tables. Genes are given as human symbols even where the study used another organism, and not in the table's order.

Column: kvir-09-01-1475795.nxml--Protein_name
Caption: protein 1 (FXR1), THO complex 1 (THOC1) and polyA-specific ribonuclease (PARN) (Figure 9(C) and **Table 1**  Top protein that might interact with NONMMUT011061CPSF3DHX58NUFP2CRNL1THOC1FXR1NOP9PARNSTRBPCSFT
Genes (8): CPSF3 DHX58 FXR1 NOP9 NUFIP2 PARN STRBP THOC1
